Paper: PMC12267381
Source: Rummagene, which extracts columns of genes from supplementary tables. Genes are given as human symbols even where the study used another organism, and not in the table's order.

Column: 10565_2025_Article_10066.nxml-Table_4-Gene
Genes (5): ACSL4, GPX4, TFRC, SREBF1, SCD
